Source: Rummagene, which extracts columns of genes from supplementary tables. Genes are given as human symbols even where the study used another organism, and not in the table's order.

Genes (110): STAT3, CD28, CXCL9, NCAM1, TBX21, TFRC, HLA-E, IL1B, CD276, CD69, CD27, CXCL8, TNFSF4, IL4, EOMES, FOXP3, SP2, PIP4P1, C1QC, ICOS, TNFRSF14, CD3E, PTGER4, GZMK, CD80, VEGFA, TNF, TGFB1, TF, IL7R, TNFRSF9, CD70, CLEC4C, CXCR3, MS4A1, MAP4K1, CD8A, CCL28, CD4, VPS33B, IL2, CCR7, CCL5, LAG3, CXCL10, IL10, IL6, MICA, C1QB, STAT1, CSF2RA, IL17F, CD7, VCAM1, CCL22, HLA-B, IL2RA, CCR5, HLA-A, GZMB, SOD1, HAVCR2, PDCD1LG2, HMOX1, BTLA, IL7, CXCL11, CSF2, GUSB, CD48, CTLA4, GZMA, CD40LG, IRF1, CD1C, RORC, GNLY, CD40, CD86, FTL, C1QA, MICB, GZMH, CXCL1, PTGS2, SDHA, VTCN1, CX3CL1, IDO1, HLA-C, LGALS9, CCL2, IL18, ARG1, CD274, CD244, IL17A, FTH1, PTGER2, TNFSF9, PTPRC, ITGAX, TNFRSF4, FASLG, ITGAM, KLRK1, ICAM1, IL12A, EPCAM, IL13
Column: Table_3.xlsx-Sheet1-GENE
Caption: evaluation of the 117 genes associated with therapeutic response to immunotherapy strategies (NCC_Immuno_PGx Panel, **Table S3**)  List for NCC immuno pharmacogenomic (PGx) analysis panel  Click here for additional data file

Paper: PMC9869613
